Paper: PMC4819195
Gene lists read by software from the paper's tables and supplementary files (Rummagene). Names were converted to human gene symbols, whatever the organism studied; row order is not kept.

Column: srep23541.nxml--Gene_name
Caption: the analysis. The gene names as well as the KOG functions are displayed in **Table 3**  The list of critical genes that are co-expressed in 35 or more human tissues classified according to the KOG functional class for the H. sapiens 1 datasetDDX24, DDX39B, U2AF2, SF3B3, UPF3ATLE1ATP6AP1MOB4, PEA15GOT2GAPDHALAS1FDFT1EEF1A1, RPLP1, RPL8, RPS3AXBP1, CTBP1, MAX, TCF4, ZNHIT3, TCF12, SKP1, MED23, TCEB1XRCC6UBE2I, UBE2D3, UBE2D2, UBE2D4, RNF11, UBE2E1, UBE2E3, UBE2N, UBE2K, YWHAE, UBE3A, UBE2L6, DNAJA1, CDC34SAT1EWSR1, CDC42, PLEKHF2, RAC1, LMO4, RAP2A, KLF10, PPFIA1WBP11NCK1, FYN, CRK, PIK3R1, ACVR1, MAPK14, NUDT3, ARHGDIA, PSEN1, MPP3, PRKAR1A, MAPK10, PPP2CASEC23BNSFL1CMAP1LC3B, NDEL1, TUBGCP4, PFN2, GABARAPL2, ARPC3, DYNLL1
Genes (11): ALAS1, ATP6AP1, FDFT1, GAPDH, GOT2, NSFL1C, SAT1, SEC23B, TLE1, WBP11, XRCC6
